Paper: PMC11630574
Source: Rummagene, which extracts columns of genes from supplementary tables. Genes are given as human symbols even where the study used another organism, and not in the table's order.

Column: pbio.3002921.s021.xlsx-Legend-Sheet
Genes (6): CD82 CRYBG1 DENND2B MMP11 SDCBP ST7
